Paper: PMC3996682
Gene lists read by software from the paper's tables and supplementary files (Rummagene). Names were converted to human gene symbols, whatever the organism studied; row order is not kept.

Column: v1.xml-Table_2-Gene
Genes (16): SULT6B1 NEB HECW2 CAVIN2 FAM161A PLA2R1 PSMD1 SLC39A10 TTN DARS1 PPP4R3B NAT8 NBEAL1 COL5A2 CAD ARL6IP6
